Paper: PMC10045305
Gene lists read by software from the paper's tables and supplementary files (Rummagene). Names were converted to human gene symbols, whatever the organism studied; row order is not kept.

Column: antioxidants-12-00683.nxml--Cell_line
Caption: The genetic background and the tumor of origin classification are reported in detail in **Table 1**  Colorectal cancer cell lines, genetic background and classificationAPCBRAFCTNNB1KRASPIK3CASMAD4TP53HistotypeDuke’s stage
Genes (7): SMAD4 TP53 CTNNB1 KRAS APC BRAF PIK3CA
